Gene lists read by software from the paper's tables and supplementary files (Rummagene). Names were converted to human gene symbols, whatever the organism studied; row order is not kept.

Genes (5): ESR1, IL6, IL10, IL2, CRP
Column: ILAB_A_1770685.nxml--Unnamed_5

Paper: PMC7284147
